Paper: PMC3720767
Gene lists read by software from the paper's tables and supplementary files (Rummagene). Names were converted to human gene symbols, whatever the organism studied; row order is not kept.

Column: v1.xml-Table_I-Surface_Marker
Genes (13): CD22 TNFRSF13C FAS CD80 PDCD1LG2 CD86 CXCR4 TNFRSF13B CD40 CD19 NT5E ICOSLG CD38
